Gene lists read by software from the paper's tables and supplementary files (Rummagene). Names were converted to human gene symbols, whatever the organism studied; row order is not kept.

Genes (11): CD14, CXCL8, HPRT1, IL12A, IL1R1, IL6, LTB, OAZ1, TLR4, TNFRSF1B, YWHAZ
Column: spectrum.00944-24-s0001.docx-5-Gene

Paper: PMC11448160
